Gene lists read by software from the paper's tables and supplementary files (Rummagene). Names were converted to human gene symbols, whatever the organism studied; row order is not kept.

Genes (7): ATF3, ATF4, C5AR1, ITGB7, JDP2, PRKACB, RELB
Column: 40164_2020_Article_164.nxml--Unnamed_0
Caption: of differentially expressed genes identified that ‘Inflammation mediated by chemokine and cytokine signaling pathway (P000**3**)  Leading edge subset of GSEA GO_NIK_NF_KAPPAB_SIGNALINGRELBTNFRSF10BPSMC2BIRC3NFKB2UBC

Genes (6): BIRC3, NFKB2, PSMC2, RELB, TNFRSF10B, UBC
Column: 40164_2020_Article_164.nxml--Probe

Paper: PMC7243326
